Paper: PMC2875196
Gene lists read by software from the paper's tables and supplementary files (Rummagene). Names were converted to human gene symbols, whatever the organism studied; row order is not kept.

Column: nihms-135375.nxml--Gene_Name
Caption: 5, with an average of 394 predicted gene copy-number differences between two individuals (see **Table 2**)  Most variable copy number genes among 3 human genomesBased on the estimated and validated copy numbers of genes in the RefSeq database, we calculated the maximum copy-number difference between each pair of the three genomes analyzed. The top 30 validated genes with the maximum copy-number range are shownDUX4DUB3FAM90A7PRR20HRNRTBC1D3TP53TG3WASH1ZNF717OR4F17C2orf78PCDHB8TCEB3CPCDHB7OR4F16FOXD4L5FOXD4L4MST1MGC50273AMY1AAMY2APOTEBNPEPPSNBPF1OR2A1FAM86B2GOLGA6LOC283767FLGBAGE
Genes (26): AMY1A AMY2A BAGE C2orf78 DUX4 FAM86B2 FAM90A7 FLG FOXD4L4 FOXD4L5 GOLGA6A HRNR MST1 NBPF1 NPEPPS OR2A1 OR4F16 OR4F17 PCDHB7 PCDHB8 POTEB TBC1D3 TP53TG3 USP17L2 WASHC1 ZNF717
